Paper: PMC9223613
Source: Rummagene, which extracts columns of genes from supplementary tables. Genes are given as human symbols even where the study used another organism, and not in the table's order.

Column: pone.0251837.s004.docx-0-Protein_target
Caption: detailed docking scores of T. crispa targeted to 7 significance proteins were shown in **S3 Table**  Molecular docking result of T. crispa phytoconstituents to 7 selected target proteins using AutoDock.(DOCX)  Click here for additional data file
Genes (5): PTPN1, EGFR, AKT2, INSR, TNF

Column: pone.0251837.s002.docx-0-Gene_name
Caption: PPI network is shown in Fig 2. The exact degree value was shown in **S1 Table**  Degree ranking of insulin resistant related targets analyzed by Cytoscape 3.7.2.(DOCX)  Click here for additional data file
Genes (34): ADIPOQ, SIRT1, RETN, SREBF1, PTEN, CAV1, C3, GCK, EGFR, TNF, LEP, NOS3, HSD3B2, AR, INSR, PRKAA2, IRS1, PRKAA1, AGPAT2, LEPR, IRS2, FOS, PTPN1, PPARA, SLC2A4, PIK3R1, IGF1, PPARG, INS, GH1, CD36, AKT2, ADRB2, PPP1R3A

Column: pone.0251837.s002.docx-0-Gene_name_1
Genes (34): LIPE, SCD, CAVIN1, ABCC8, CYP19A1, BSCL2, MC4R, IGFBP2, IGFALS, NR4A1, CNR1, SREBF2, PDX1, CTF1, TCF7L2, ACACB, PNPLA3, TRIB3, SOD2, HSD11B1, NEUROD1, STS, CPE, FGF19, TBC1D4, GNAS, LIPC, KCNJ11, POLD1, HMOX1, WRN, XRCC4, GPX3, INPPL1
